Paper: PMC10705271 (part 2 of 2)
Gene lists read by software from the paper's tables and supplementary files (Rummagene). Names were converted to human gene symbols, whatever the organism studied; row order is not kept.

Column: media-5.xlsx-Sheet1-Gene_name
Caption: 8, CCNE1 30, TERT 7, IGF2 13,30 (in two tumor types), IGF2BP3 31 and IR**S4**
Genes (2321): AAMDC, AAR2, AARS1, ABCA3, ABCC3, ABCC5, ABCF1, ABCF3, ABCG1, ABHD11, ABHD17A, ABI3, ABITRAM, ABLIM1, ABT1, ABTB2, ACACA, ACADVL, ACAP1, ACAT2, ACBD3, ACBD6, ACER3, ACOT9, ACOX1, ACSF2, ACSS2, ACTL6A, ACTN4, ADA, ADAM15, ADAMTSL4, ADAR, ADIPOR2, ADISSP, ADM, ADRM1, AFG3L2, AGER, AGO2, AGPAT1, AGRN, AHCTF1, AHCY, AHCYL1, AHNAK2, AIDA, AIF1, AIP, AKAP17A, AKIRIN1, AKR1C2, AKR7A3, AKT1, AKT2, AKT3, ALDH1B1, ALDH3A2, ALDH3B2, ALDOC, ALG3, ALG8, ALKBH3, ALKBH5, ALKBH7, ALOX15B, ALOX5AP, ALYREF, AMBRA1, AMD1, AMPD2, AMZ2, ANAPC11, ANAPC16, ANGEL2, ANGPTL4, ANKRD13D, ANKRD52, ANKRD54, ANKRD65, ANKS1A, ANO1, ANP32A, ANP32E, ANXA11, ANXA9, AOC3, AP1B1, AP1M2, AP2B1, AP2M1, AP2S1, AP3D1, AP3M2, AP5S1, API5, APOC1, APOL2, APOL3, APOL4, APOLD1, APOO, APP, APPBP2, APRT, APTX, AQP3, ARAP1, ARFGAP2, ARFGEF2, ARFGEF3, ARFRP1, ARHGAP21, ARHGAP29, ARHGAP42, ARHGAP45, ARHGDIA, ARHGDIB, ARHGEF17, ARHGEF19, ARHGEF2, ARID1A, ARL16, ARL2, ARL6IP1, ARL6IP5, ARL8A, ARMC1, ARMC6, ARMC7, ARPC5, ARPC5L, ARSI, ART3, ASB13, ASCC1, ASF1B, ASH2L, ASPSCR1, ASXL1, ATAD2, ATAD3A, ATF3, ATF6, ATG14, ATG2A, ATG4D, ATMIN, ATP13A1, ATP13A2, ATP1A1, ATP1B2, ATP5F1D, ATP5ME, ATP5PD, ATP6V0C, ATP6V1G1, ATP8B1, ATRN, ATXN10, ATXN7L3, ATXN7L3B, AURKAIP1, AXIN1, AXL, AZIN1, B3GAT3, B3GNT3, B3GNT5, B4GALNT2, B4GALT1, B4GALT3, B4GALT5, B9D1, B9D2, BABAM1, BACE2, BAD, BAG1, BAG3, BAG4, BAG6, BAIAP2L2, BAK1, BATF2, BAX, BBLN, BCAM, BCAR3, BCAS2, BCAS4, BCKDK, BCL2L1, BCL2L14, BCL3, BCL7C, BECN1, BIK, BIRC2, BIRC3, BIRC5, BKGD, BLCAP, BLVRA, BMI1, BMPR2, BNIPL, BOLA1, BORCS5, BPIFB1, BRCA1, BRF2, BROX, BSG, BST2, BTBD18, BTBD3, BTD, C11orf24, C11orf58, C17orf58, C19orf33, C19orf47, C19orf53, C1QTNF1, C1RL, C1S, C1orf116, C1orf198, C1orf226, C1orf74, C2, C20orf96, C2CD3, C2orf68, C2orf81, C3, C3orf70, C6orf47, C6orf89, C9orf78, CA11, CABLES2, CABP4, CABP7, CACTIN, CADM4, CALCOCO2, CALHM2, CALM2, CALM3, CALR, CAMSAP3, CAMTA2, CAP1, CAPG, CAPN1, CAPN15, CAPN2, CAPN7, CAPN8, CAPRIN1, CAPS, CAPZB, CARD10, CARM1, CASC3, CASKIN2, CASP1, CASP4, CAT, CAVIN1, CAVIN2, CBFA2T2, CBX1, CBX3, CC2D1A, CCDC124, CCDC137, CCDC159, CCDC167, CCDC43, CCDC47, CCDC51, CCDC86, CCN5, CCND1, CCND3, CCNE2, CCNL2, CCNY, CCNYL1, CCP110, CCR7, CCS, CCT2, CCT3, CCT4, CCT8, CD22, CD248, CD276, CD2BP2, CD320, CD34, CD44, CD52, CD55, CD59, CD79A, CD9, CDC25B, CDC37, CDC42BPG, CDC42EP2, CDC42SE1, CDC42SE2, CDC5L, CDC6, CDCA4, CDCA5, CDK11B, CDK12, CDK18, CDK19, CDK2AP1, CDK2AP2, CDK5RAP1, CDK5RAP3, CDK9, CDKN1A, CDKN1B, CDKN3, CDR2L, CDT1, CDV3, CEACAM5, CEACAM6, CELF1, CELSR1, CELSR2, CENPB, CENPM, CENPN, CEP250, CERCAM, CERK, CERS2, CERS4, CFAP126, CFD, CGB5, CGN, CGNL1, CHAF1A, CHD4, CHKA, CHMP5, CHP1, CHRAC1, CHRM1, CHST11, CHTF8, CIAO2A, CIB1, CILK1, CIRBP, CISD3, CITED2, CIZ1, CKAP5, CKS1B, CLCF1, CLCN7, CLDN1, CLDN16, CLDN3, CLDN7, CLEC16A, CLIC3, CLIC6, CLNS1A, CLOCK, CLP1, CLPP, CLPTM1, CLPTM1L, CLTA, CLTC, CMC2, CMSS1, CNIH1, CNIH4, CNN2, CNOT12, CNP, CNPY2, CNPY3, CNTROB, COA3, COA4, COA6, COA8, COASY, COG1, COG2, COG7, COIL, COL17A1, COL1A1, COLGALT1, COMMD1, COMMD3, COMMD4, COMMD7, COMT, COPA, COPE, COPRS, COPS2, COQ10A, COQ4, CORO1B, COTL1, COX16, COX20, COX4I2, COX6B1, COX6C, CP, CPD, CPNE1, CPSF3, CPSF6, CPSF7, CPT1A, CPTP, CREB3L4, CREBBP, CREBL2, CREG1, CRELD2, CRISPLD1, CRK, CRLF3, CRLS1, CRTC2, CRY2, CRYL1, CSE1L, CSF1R, CSK, CSNK1E, CSNK2B, CSRP1, CSTF1, CTC1, CTDNEP1, CTDSP2, CTF1, CTNND1, CTR9, CTSA, CTSS, CTTN, CTXN1, CUEDC1, CUL7, CUTA, CWC25, CYB561, CYB561A3, CYB5B, CYB5R1, CYB5R3, CYBA, CYP4B1, CYTH4, CZIB, DAPK3, DAXX, DAZAP1, DBI, DCAF10, DCAF12, DCAF13, DCAF15, DCAF7, DCTN5, DCTN6, DCXR, DDA1, DDRGK1, DDT, DDX17, DDX27, DDX42, DDX49, DDX5, DDX59, DEDD, DEGS1, DENND1A, DENND1C, DENND6A, DENR, DEXI, DFFA, DGAT1, DGAT2, DGCR2, DGKA, DHDDS, DHRS12, DHRS13, DHRS7B, DHX15, DHX30, DHX40, DHX9, DIAPH1, DIS3, DLGAP4, DLST, DMAC2, DMBT1, DNAJA1, DNAJB1, DNAJB12, DNAJC7, DNASE2, DNM1L, DNM2, DNMT1, DNPH1, DNTTIP1, DOCK6, DOHH, DOT1L, DPF2, DPM2, DPP3, DPP7, DPP9, DRAP1, DSN1, DSP, DSTN, DSTYK, DUS1L, DUS3L, DUSP12, DUSP14, DUSP16, DUSP23, DUSP3, DVL1, DVL3, DYNC1H1, DYNC1I2, DYNC2I2, DYNLRB1, E2F1, EAF1, EARS2, EBAG9, EBF4, EBI3, EBP, ECH1, ECI2, ECM1, ECPAS, ECSIT, ECT2, EDEM2, EEF1A2, EEIG1, EFNA1, EFNA3, EFNA4, EFNB1, EGLN1, EHBP1L1, EHD1, EHD2, EHF, EIF1AD, EIF1AX, EIF2S3, EIF3A, EIF3B, EIF3D, EIF3G, EIF3H, EIF3K, EIF3L, EIF4B, EIF4EBP1, EIF4G1, EIF4G3, EIF6, ELAPOR1, ELAVL1, ELF1, ELF3, ELK4, ELMOD3, ELN, ELOB, ELOF1, ELP1, ELP5, EMC1, EMC10, EMC9, EML3, EMP1, EMP2, EMSY, ENAH, ENG, ENSA, EPAS1, EPB41, EPHB3, EPHX1, EPN2, EPN3, EPOP, EPPK1, EPRS1, ERAL1, ERBB2, ERGIC3, ERLIN2, ERO1A, ERP29, ESRP1, ESRRA, ESYT1, ETNK2, ETS2, EXOC3, EXOC7, EXOSC3, EXOSC4, EXOSC6, EXT1, EYA2, F11R, F3, FAABTP, FAAH, FAAP100, FAAP20, FABP3, FADD, FAHD1, FAM117A, FAM174C, FAM222B, FAM32A, FAM89B, FAM8A1, FARP1, FARSA, FASTK, FASTKD5, FBLIM1, FBLN1, FBLN5, FBN3, FBP1, FBRS, FBXO34, FBXO42, FBXO9, FBXW5, FCER1G, FCGR1A, FCHSD2, FCMR, FDFT1, FEN1, FGD6, FIBP, FIS1, FKBP10, FKBP2, FKBP8, FLAD1, FLII, FLOT2, FLVCR1, FLYWCH2, FMOD, FNBP1, FNBP1L, FNBP4, FNDC10, FNDC3B, FOSL1, FOXM1, FOXO1, FRMD8, FRS2, FSCN1, FSTL3, FTSJ1, FTSJ3, FUCA1, FUS, FUT3, FXR2, FXYD3, FXYD5, FZD7, FZR1, G0S2, G3BP2, GABARAP, GABPA, GADD45B, GADD45GIP1, GALE, GALK1, GALNT2, GAMT, GANAB, GATAD2A, GATC, GATD3, GBA1, GBA2, GBF1, GCAT, GCLC, GDF15, GDI2, GDPD3, GGA2, GGA3, GGNBP2, GGT6, GID8, GIGYF2, GIPC1, GLE1, GLIPR1, GLIPR2, GLIS2, GLMP, GLO1, GLS, GM2A, GMCL1, GMFB, GNA11, GNA15, GNAI3, GNB1, GNL1, GNPTG, GOLGA7, GOLGB1, GOSR1, GPAA1, GPAT4, GPBP1, GPR108, GPR132, GPR19, GPX3, GPX4, GRAMD1A, GRB2, GRB7, GRHL2, GRHPR, GRIPAP1, GRK2, GRTP1, GSDMB, GSDMC, GSDMD, GSPT1, GSR, GSTM1, GSTM3, GSTP1, GTF2F1, GTF2H1, GTF2I, GTF3C6, GUK1, GYG1, GYS1, H1-2, H2AC13, H2AC18, H2AJ, H2BC21, H3-3B, H3C10, H3C8, HACD2, HACL2, HARBI1, HAT1, HDAC2, HDAC6, HDGFL2, HEBP1, HEBP2, HECA, HEG1, HELZ2, HERPUD1, HES4, HGS, HID1, HINT1, HINT2, HIP1R, HIPK3, HLA-DQA2, HLA-DQB2, HLA-E, HLTF, HM13, HMGA1, HMGB1, HMGB3, HMGCL, HMGN1, HMGN2, HMOX2, HNRNPDL, HNRNPH1, HNRNPL, HNRNPLL, HNRNPU, HOOK2, HOXB2, HOXB3, HOXB5, HOXB6, HOXB7, HPRT1, HRCT1, HSD11B1L, HSD11B2, HSD17B10, HSD17B7, HSF1, HSP90AB1, HSPA1A, HSPA1B, HSPB1, HTRA1, HTRA2, ICAM1, ICMT, ICOSLG, ID1, ID2, IDH2, IDH3B, IER2, IER3, IER5, IFI35, IFRD2, IFT20, IFT52, IGF1R, IGFBP4, IGSF3, IGSF8, IGSF9, IKBKB, IKZF3, IL12RB1, IL18BP, IL24, ILF2, ILRUN, IMMT, IMPA2, INA, INAVA, INF2, ING4, INKA1, INPPL1, INTS11, INTS15, INTS3, INTS8, IP6K1, IPO9, IQANK1, IQGAP1, IQGAP3, IRAG1, IRF2BP2, IRS2, ISG20L2, IST1, ISYNA1, ITCH, ITGA3, ITGA5, ITGAL, ITGB5, ITGB6, ITPA, ITPKB, ITPR3, ITPRIPL2, JAG1, JMJD8, JOSD1, JPH2, JPT1, JTB, JUNB, JUP, KAT2A, KAT6A, KATNAL1, KBTBD7, KCNK15, KCNK6, KCNN4, KCTD11, KCTD14, KCTD2, KCTD20, KCTD21, KCTD3, KDELR1, KDELR3, KDF1, KDM2A, KDM4B, KDM5B, KDM6B, KEAP1, KHSRP, KIAA0319L, KIAA0930, KIF13B, KIF14, KIF1C, KIF3B, KIF9, KIFC1, KLC1, KLC4, KLF10, KLF16, KLF2, KLHDC3, KLHDC9, KLHL12, KLHL42, KMT5A, KMT5B, KPNA2, KRI1, KRT10, KRT18, KRT20, KRT23, KRT36, KRT8, KRT9, KRTDAP, KXD1, LAD1, LAMA5, LAMB3, LAMC1, LAMTOR1, LAMTOR2, LAPTM4B, LASP1, LBR, LDLR, LEMD1, LEPROTL1, LGALS2, LGALS4, LGALS7, LGALS7B, LGR5, LHPP, LIMK1, LIN7C, LINGO3, LITAF, LLGL1, LLGL2, LLPH, LMAN2, LMNA, LMNB2, LMOD1, LMTK3, LONP1, LPP, LRATD2, LRFN4, LRG1, LRP10, LRP5, LRP6, LRR1, LRRC32, LRRC45, LRRC59, LRRFIP1, LRSAM1, LRTM2, LSG1, LSM1, LSM2, LSM4, LSM7, LSR, LTBR, LTO1, LUC7L3, LXN, LY6K, LYPLA2, MAF1, MAFF, MAFG, MAGEF1, MAL2, MAML1, MAN1B1, MANBAL, MANF, MANSC1, MAP1LC3A, MAP2K2, MAP2K7, MAP3K3, MAP3K5, MAP3K6, MAP4, MAP4K2, MAPK14, MAPK1IP1L, MAPK7, MAPK8IP1, MAPK8IP3, MAPK9, MAPKAPK2, MAPKAPK5, MASTL, MAT2A, MATK, MBD3, MBTPS1, MCAT, MCFD2, MCL1, MCM4, MCRIP1, MCRIP2, MDFI, MDM2, MEA1, MED1, MED16, MED19, MED20, MED24, MED29, MED30, MED9, MEF2A, MEF2D, MELK, MEN1, MESD, MEST, METTL13, METTL25B, METTL26, METTL2A, MEX3D, MFAP4, MFHAS1, MFNG, MFSD1, MGAT4B, MGP, MICALL1, MICOS10, MICOS13, MIDN, MIEN1, MIER3, MIF, MIF4GD, MIMS2, MINDY1, MINK1, MKNK2, MLC1, MLEC, MLF2, MLLT10, MLPH, MLX, MMP24OS, MMP9, MOB3A, MOCS3, MOGS, MORC2, MORF4L2, MPC2, MPDU1, MPND, MPRIP, MPST, MPV17L2, MPZ, MPZL1, MRC2, MRFAP1, MRFAP1L1, MRGBP, MROH6, MRPL10, MRPL11, MRPL12, MRPL13, MRPL14, MRPL16, MRPL18, MRPL2, MRPL20, MRPL21, MRPL27, MRPL28, MRPL32, MRPL35, MRPL40, MRPL44, MRPL45, MRPL49, MRPL58, MRPL9, MRPS12, MRPS18A, MRPS18B, MRPS21, MRPS23, MRPS25, MRPS26, MRPS28, MRPS34, MRPS35, MRPS7, MSH2, MSL1, MSLN, MSRB2, MST1R, MSTO1, MT1E, MT1F, MT1X, MTA1, MTA2, MTCH1, MTCH2, MTFR1, MTHFD2, MTIF2, MTM1, MTMR2, MTMR3, MTMR4, MTRES1, MTSS2, MVB12A, MVD, MXI1, MXRA8, MYC, MYDGF, MYEOV, MYH9, MYL12A, MYL12B, MYL6B, MYL9, MYO1B, MYO1D, MYO9B, MYORG, MZT1, N4BP1, NAA38, NAAA, NABP2, NACC1, NADK, NADSYN1, NAGA, NAGLU, NAP1L1, NARS1, NAT9, NAXE, NBR1, NCALD, NCAPD2, NCCRP1, NCEH1, NCMAP, NCSTN, NDFIP1, NDRG1, NDUFA10, NDUFA11, NDUFA13, NDUFA6, NDUFA8, NDUFAB1, NDUFAF6, NDUFAF8, NDUFB1, NDUFB10, NDUFB6, NDUFB7, NDUFB9, NDUFC2, NDUFS2, NDUFS5, NDUFS6, NDUFS8, NDUFV1, NDUFV3, NECTIN2, NECTIN4, NEK2, NEK6, NEK7, NEK8, NEK9, NELFCD, NENF, NES, NET1, NEU1, NEURL1B, NF2, NFIC, NFIX, NFKB2, NFKBIB, NFKBIE, NFKBIZ, NFS1, NGFR, NGRN, NHP2, NHSL3, NIBAN2, NIP7, NIPAL3, NIPSNAP1, NIT1, NIT2, NKIRAS2, NLGN2, NLRC5, NME1-NME2, NME3, NME4, NME6, NMT1, NOA1, NOB1, NOC2L, NOC4L, NOL11, NOL7, NOP53, NOP56, NOP58, NOTUM, NPEPPS, NPLOC4, NPRL2, NPRL3, NPTN, NQO1, NR1D1, NR2F6, NRBF2, NRBP2, NRTN, NSD3, NSL1, NSMCE2, NT5C, NT5C3B, NTAQ1, NTHL1, NTMT1, NUAK2, NUBP1, NUCKS1, NUDC, NUDCD3, NUDT15, NUDT2, NUDT21, NUDT8, NUFIP2, NUMA1, NUP107, NUP133, NUP153, NUP50, NUP85, NUP93, NUP98, NUSAP1, NUTF2, NVL, NXF1, NXN, OASL, OAT, OAZ1, ODF2, OGDH, OLFML2B, OPA1, ORAI1, ORAI3, ORMDL3, OSBP, OSGIN1, OXLD1, P2RX4, P2RY2, P2RY6, P3H4, P4HA3, P4HB, PABIR2, PABPC1, PABPC1L, PABPC4, PACS1, PACSIN3, PADI2, PAF1, PAK4, PALM, PANK4, PARD6B, PARK7, PARL, PARP1, PARP10, PARVB, PATL1, PBXIP1, PC, PCDH1, PCED1A, PCGF1, PCGF6, PCIF1, PCK2, PCNA, PCP2, PCYOX1, PDCD4, PDE12, PDE4DIP, PDHA1, PDLIM3, PDLIM7, PDP1, PDRG1, PDSS2, PDXK, PEA15, PEMT, PER3, PET100, PEX11B, PEX19, PEX39, PEX6, PEX7, PFDN2, PFDN4, PFDN6, PFKL, PFKP, PFN2, PGAP3, PGBD5, PGD, PGLS, PGM2L1, PGR, PGRMC1, PHB2, PHETA1, PHF1, PHF20, PHF6, PHKG2, PHLDA3, PI4KB, PIBF1, PICK1, PIGQ, PIGR, PIGS, PIGU, PIGV, PIK3C2B, PIM2, PIP4K2A, PIP4K2B, PIP5K1C, PIPOX, PITHD1, PITPNM1, PITRM1, PKM, PKNOX1, PKP1, PLA2G15, PLAC8, PLAGL2, PLAT, PLAUR, PLCG1, PLEC, PLEKHA2, PLEKHA6, PLEKHB1, PLEKHF2, PLEKHH3, PLEKHJ1, PLEKHO1, PLIN3, PLIN4, PLP2, PLPBP, PLPP5, PLPP6, PLTP, PMM1, PNKP, PNPLA6, PNPO, POFUT1, POLA2, POLB, POLD2, POLD3, POLD4, POLDIP2, POLE4, POLR1C, POLR1E, POLR2A, POLR2E, POLR2F, POLR2I, POLR2K, POLR3GL, POLR3H, POP5, POR, PPDPF, PPFIA1, PPIL1, PPL, PPME1, PPP1R10, PPP1R14A, PPP1R18, PPP1R1B, PPP1R2, PPP1R7, PPP1R8, PPP1R9B, PPP2R5A, PPP2R5B, PPP2R5C, PPP4R1, PPP4R3A, PPP6C, PPP6R3, PQBP1, PRADC1, PRDM1, PRDX2, PRDX3, PRDX4, PRDX5, PREX1, PRKACA, PRKAG2, PRKAR1A, PRKCH, PRKCSH, PRKCZ, PRKDC, PRMT1, PROCR, PRP4K, PRPF3, PRPF8, PRR11, PRR14, PRR15L, PRRC2A, PRSS8, PRXL2A, PSCA, PSENEN, PSKH1, PSMA5, PSMB10, PSMB2, PSMB4, PSMB6, PSMB7, PSMC4, PSMC5, PSMD11, PSMD12, PSMD2, PSMD3, PSMD8, PSME3, PSMG1, PSPC1, PTAFR, PTGES, PTGES2, PTK6, PTP4A1, PTPMT1, PTPN7, PTPN9, PTPRA, PTPRCAP, PUF60, PXDC1, PXMP4, PXN, PYCR2, PYCR3, PYM1, QPCT, QSOX1, QTRT1, R3HDM4, RAB11B, RAB11FIP1, RAB11FIP3, RAB13, RAB14, RAB1A, RAB20, RAB21, RAB25, RAB29, RAB34, RAB3D, RAB43, RAB5C, RAB5IF, RAB6A, RAB6B, RAB7A, RAB8A, RABIF, RAC2, RAD21, RAD23A, RAD9A, RAE1, RAI1, RALBP1, RALGAPB, RALY, RANBP3, RANBP9, RAPGEFL1, RARA, RASD1, RASSF1, RAVER1, RBBP5, RBFOX2, RBM12, RBM14, RBM18, RBM22, RBM3, RBM38, RBM39, RBM42, RBM6, RBM8A, RBMS2, RBX1, RCAN1, RCAN3, RCC1, REEP4, REEP6, RELB, RER1, RETREG3, RETSAT, REXO1, RFC2, RFC4, RFFL, RFNG, RFX1, RFX5, RFXANK, RGL2, RGP1, RHBDD2, RHNO1, RHOD, RHOG, RHOQ, RHOT2, RHPN1, RIN1, RIN2, RIOK1, RIOK3, RLIG1, RMI2, RMND5A, RNASEH2A, RNF114, RNF121, RNF126, RNF13, RNF135, RNF139, RNF14, RNF167, RNF181, RNF19A, RNF215, RNF216, RNF24, RNF40, RNF41, RNPEP, RNPS1, ROMO1, RPA2, RPL18A, RPL22L1, RPL23, RPL26L1, RPL31, RPL35, RPL36, RPL36AL, RPL38, RPL4, RPL7L1, RPN2, RPS15, RPS15A, RPS28, RPS6KA1, RPS6KB2, RPUSD1, RRAS, RRP1B, RRP36, RRP7A, RSAD1, RSF1, RSL1D1, RTF2, RTKN, RTN4, RTN4IP1, RUNDC1, RUSF1, RUVBL2, RYK, S100A1, S100A13, S100A7A, S100A9, S100P, S1PR2, SAA2, SAC3D1, SACK1D, SACK1H, SAE1, SAFB, SAFB2, SAMD1, SAMD4B, SAMHD1, SAP30BP, SAPCD2, SARAF, SAT2, SAV1, SBSN, SCAF1, SCAF11, SCAMP2, SCAMP3, SCAMP4, SCAND1, SCARA3, SCARB1, SCCPDH, SCMH1, SCNM1, SCNN1A, SCRN2, SCYL1, SDC3, SDF2, SDF4, SDHAF2, SDHB, SDHC, SEC31A, SELENBP1, SELENOH, SELENOM, SELENOP, SEMA4B, SENP3, SEPHS2, SERHL2, SERINC2, SERINC3, SERPINB6, SERPINE2, SERPINH1, SERTAD1, SERTAD3, SETD1A, SETD2, SF1, SF3A2, SF3B3, SF3B4, SFPQ, SFT2D2, SFTPD, SGTA, SH3BGRL3, SH3BP1, SH3GL1, SHARPIN, SHB, SHC1, SHMT1, SHROOM3, SIK1, SIN3B, SINHCAF, SIPA1, SIPA1L3, SIRAL1, SIRT1, SIRT6, SIRT7, SKA2, SKAP1, SLC12A4, SLC13A2, SLC13A3, SLC15A3, SLC16A5, SLC19A1, SLC1A4, SLC25A1, SLC25A10, SLC25A11, SLC25A23, SLC25A25, SLC25A29, SLC25A37, SLC25A51, SLC27A4, SLC29A1, SLC29A2, SLC2A10, SLC2A4RG, SLC2A8, SLC30A1, SLC35A1, SLC35B1, SLC35B2, SLC35C1, SLC35E1, SLC35E2B, SLC35E3, SLC35F6, SLC37A1, SLC38A2, SLC39A1, SLC39A11, SLC39A13, SLC39A3, SLC39A7, SLC3A2, SLC43A1, SLC43A3, SLC44A2, SLC44A3, SLC52A2, SLC60A1, SLC71A2, SLFN5, SMARCA4, SMARCC1, SMARCC2, SMARCD2, SMARCE1, SMC1A, SMC3, SMC5, SMDT1, SMG5, SMG8, SMIM7, SMPDL3B, SMU1, SMYD2, SNAI1, SNAPC2, SNAPIN, SNF8, SNN, SNRNP27, SNRNP70, SNRPB, SNRPC, SNRPD3, SNRPE, SNTA1, SNX11, SNX22, SNX27, SNX3, SOCS3, SOCS4, SOD2, SORBS2, SORT1, SOX13, SOX15, SP2, SP6, SPAG4, SPAG5, SPAG7, SPAG9, SPATA2, SPATA20, SPC24, SPINT2, SPNS2, SPOP, SPR, SPRED2, SPRYD4, SPTAN1, SPTBN1, SPTBN2, SQLE, SQSTM1, SRARP, SRCAP, SRD5A3, SREBF1, SREBF2, SRGAP2, SRM, SRP68, SRP72, SRP9, SRPRA, SRRM1, SRRM2, SRSF1, SRSF2, SRSF3, SRSF6, SS18L2, SSBP4, SSNA1, SSR1, SSR2, SSRP1, SSU72, ST3GAL1, ST3GAL4, ST6GALNAC4, STAC2, STARD10, STARD3, STAU1, STEAP3, STK17A, STK24, STK25, STK39, STK4, STMN3, STOM, STRAP, STRBP, STUB1, STX10, STX16, STX4, STXBP1, STXBP2, SUMO1, SUMO2, SUOX, SUPT4H1, SUPT5H, SUPT6H, SUZ12, SYF2, SYNGAP1, SYNM, SYNPO, SYS1, SYT11, SYT12, SYT7, TACC1, TACO1, TAF11, TAF15, TAF1C, TAF5, TAPBP, TAPBPL, TARDBP, TBC1D10B, TBC1D10C, TBC1D22A, TBC1D9B, TBCB, TBK1, TBL1XR1, TBX10, TC2N, TCF20, TCF3, TCFL5, TCIRG1, TCN1, TCOF1, TCTA, TECR, TEFM, TEKTIP1, TELO2, TENT5B, TESMIN, TEX2, TEX264, TFAP2C, TFCP2L1, TFRC, TGIF1, TGIF2, TGOLN2, THAP11, THAP12, THEM6, THRA, THRSP, TICAM1, TIMCC, TIMELESS, TIMM10, TIMM13, TIMM17A, TIMM17B, TIMM44, TIMP2, TINCR, TIPE1, TIPE2, TIPRL, TJAP1, TJP3, TK1, TLCD1, TLCD3A, TLE5, TLE6, TLK2, TM4SF1, TM7SF3, TM9SF4, TMA7, TMC6, TMED1, TMED2, TMEM102, TMEM107, TMEM11, TMEM123, TMEM134, TMEM138, TMEM161A, TMEM179B, TMEM183A, TMEM184B, TMEM219, TMEM222, TMEM223, TMEM230, TMEM245, TMEM256, TMEM258, TMEM259, TMEM35B, TMEM38A, TMEM63A, TMEM63B, TMEM9, TMEM94, TMEM97, TMPRSS2, TMPRSS3, TMTC3, TMUB1, TMX1, TMX2, TMX4, TNFAIP1, TNFAIP2, TNFRSF11B, TNFRSF12A, TNFRSF18, TNFSF12, TNFSF13, TNIP1, TNK1, TNPO2, TNRC6C, TNS4, TOMM40, TOMM40L, TOMM5, TOP1, TOP2A, TOP6BL, TOR1A, TOR1B, TP53, TP53BP2, TP53INP1, TP53INP2, TP53RK, TP63, TPCN2, TPD52, TPM2, TPM4, TPR, TPRG1, TPX2, TRAF4, TRAF7, TRAM2, TRAP1, TRAPPC1, TRAPPC6A, TRIAP1, TRIB1, TRIB3, TRIM25, TRIM33, TRIM37, TRIM44, TRIP10, TRMT1, TRMT10B, TRMT112, TRMT61A, TRMU, TRPC4AP, TRPM4, TRPS1, TRUB2, TSFM, TSG101, TSKU, TSPAN1, TSPAN9, TSPO, TSR3, TSTD1, TTC19, TTC23, TTC38, TTC7A, TTC9C, TTLL1, TTLL12, TUBB2A, TUBB4B, TUBB6, TUBG1, TUFT1, TUG1, TUT1, TVP23B, TXN2, TXNDC11, TYK2, U2AF1, UAP1, UBA52, UBA7, UBALD2, UBAP1, UBAP2, UBE2C, UBE2H, UBE2I, UBE2J2, UBE2L6, UBE2Q1, UBE2R2, UBE2T, UBE2V2, UBE2Z, UBN1, UBQLN4, UBR5, UBXN1, UBXN6, UCP2, UFC1, UFD1, UHMK1, UHRF1, ULK2, ULK3, UMPS, UNC119, UNC13D, UNC93B1, UPF1, UQCC1, UQCC2, UQCC3, UQCR10, UQCRB, UQCRC1, USF1, USF2, USO1, USP10, USP20, USP21, USP31, USP35, USP36, USP39, USP49, USPL1, UTP6, VAMP1, VAMP3, VAMP5, VAMP8, VAT1, VCF1, VDAC3, VEGFB, VEZF1, VEZT, VIRMA, VKORC1, VMA12, VMP1, VOPP1, VPS25, VPS37B, VPS37C, VPS4A, VPS51, VPS52, VPS72, VWA1, WASF2, WASHC5, WBP11, WBP2, WDFY1, WDHD1, WDR13, WDR18, WDR25, WDR26, WDR45, WDR46, WDTC1, WFDC2, WHAMM, WIPF2, WIPI2, WNK4, WNT7B, WNT9A, WWP2, XAB2, XPO1, XPO5, XPOT, XXYLT1, XYLT2, YARS2, YIF1B, YIPF2, YIPF6, YJU2, YME1L1, YTHDF1, YTHDF2, YWHAG, YWHAZ, YY1, ZBTB10, ZBTB4, ZBTB42, ZBTB7B, ZBTB9, ZC3H10, ZC3H11A, ZC3H3, ZCCHC17, ZCCHC24, ZCCHC7, ZDHHC12, ZDHHC13, ZDHHC17, ZDHHC4, ZDHHC5, ZFAND5, ZFP36, ZFP36L2, ZFPL1, ZFPM1, ZFX, ZFYVE21, ZG16B, ZHX2, ZHX3, ZMYM5, ZNF134, ZNF207, ZNF217, ZNF335, ZNF358, ZNF408, ZNF443, ZNF48, ZNF652, ZNF664, ZNF689, ZNF703, ZNF706, ZNF721, ZNF747, ZNF764, ZNF785, ZNF830, ZNFX1, ZNHIT2, ZNRD2, ZSWIM3, ZSWIM4, ZZEF1

Column: media-3.xlsx-Sheet1-Gene_name
Caption: of 25 candidate genes, CESAM identified 19, whereas PANGEA identified 255 genes (Fig. 2b, **Supplementary Tables S2**)
Genes (111): ABHD14B, ACSF2, AIFM3, ARMC7, ASB14, BCL2, BCL7C, BLM, BORCS5, C22orf23, CA9, CCNE1, CD274, CD70, CDC20, CHTF8, CIRSR, CLSPN, CREB3, CRKL, CTU2, CTXN3, DARS1, DHX37, DLEU7, DNAAF11, DNAJC28, EDF1, EPHB4, ESYT2, ETV6, EXO5, EXOSC9, IGF2, IGF2BP3, IGSF3, IKZF3, IRX4, KEAP1, KIAA0319L, KLHDC3, LRRTM2, LRRTM4, MAB21L3, MAFF, MECR, MED4, MICALL1, MTFR2, MTMR2, MYC, NCEH1, NCOR2, NDUFS8, NIPBL, NPL, NR1I3, OR6K3, PARVA, PDCD2L, PHF20L1, PLEKHB1, POLR2F, PPP1CA, PRL, PRMT3, PSMB2, PTPRJ, RCCD1, RDH16, REEP6, RET, RNF122, RNF34, RPS6KB2, RUFY1, SF3B5, SH3BGR, SLC27A4, SLC66A1, SLC6A8, SMTN, SPATA31F3, SRRT, SS18, ST6GALNAC4, STMN1, STON1, STUB1, TAF6L, TAGLN2, TERT, TMEM229B, TMPRSS13, TNPO2, TPD52L3, TRA2A, TRAF2, TTR, UBQLN4, UCK1, UFSP1, UNC45A, UQCC2, WBP2NL, WDR74, WNT5B, ZNF490, ZNF574, ZNF684, ZNF791
